Paper: PMC11229688
Gene lists read by software from the paper's tables and supplementary files (Rummagene). Names were converted to human gene symbols, whatever the organism studied; row order is not kept.

Column: peerj-12-17580-s003.xlsx-TABLE_S7-Node1
Genes (16): ACE EIF3A EIF3B EIF3D EIF3E EIF3G EIF3H EIF3I EIF3K EIF3L EIF4G1 KRT1 KRT14 KRT3 KRT4 KRT5

Column: peerj-12-17580-s003.xlsx-TABLE_S7-Node2
Genes (15): EIF3B EIF3D EIF3E EIF3G EIF3H EIF3I EIF3K EIF3L EIF4G1 KRT14 KRT3 KRT4 KRT5 KRT79 NLN
